Paper: PMC3724885
Gene lists read by software from the paper's tables and supplementary files (Rummagene). Names were converted to human gene symbols, whatever the organism studied; row order is not kept.

Column: pone.0069721.s008.docx-0-Table_S3_579_genes_up-regulated_in_R-DCKO_vs_Cre_negative_1
Caption: retinas: 520 genes were differentially down-regulated (Supplemental Table S2) and 579 were up-regulated (Supplemental **Table S3**)  520 genes down-regulated in R-DCKO vs Cre negative. (DOCX)  Click here for additional data file
Genes (401): IER3IP1 FBXO6 CCDC112 TMEM101 PHPT1 GNB2 SLC35B2 MRPS16 MSTO1 DIS3L2 PRKRA TRIAP1 ACCS RNASEH2A FCHSD2 TWF2 SAT2 LZIC HES6 ATP5PF RBM11 COPG1 SMARCA1 PXMP4 MEX3A UAP1L1 SERTAD3 TSEN34 TARS3 TMED4 GTF2F1 PYCR3 STX17 RABEP2 NUDT22 PPIL3 TBCB PRMT3 DNAJC15 LTBR SERTAD2 CENPT CHAC1 UCHL1 RNPEP TCEAL1 ACTL6B EDF1 MRPL3 UNC119B HUS1 FIBP SNRPF H1-10 USP11 PNMA2 NME3 NAGK EIF4E3 IAH1 H2AC20 COMMD10 DENND2A DPP9 STX1A TTF2 DAPK3 H2BC21 SPCS3 LIMD1 THAP7 ELOF1 RIT1 MACROD1 MCM6 NAA10 MMP11 NMRAL1 MRPL33 SHF TNFRSF12A PARD6G LSM8 H2BC14 EXOC3 HMOX2 PLPP6 ALKBH7 EIF2AK2 NME2 ZNF414 FKBP9 TAPBPL NT5C3B PEX26 SRI LXN BLVRB ANAPC5 PAOX PRKAG1 PGLS TMEM179B POFUT3 ZNF260 SIVA1 ERICH1 EEF1AKMT1 SPSB2 SAMD10 GATAD1 ZFP30 RP9 ETHE1 IFT27 APAF1 CAMK1 PSMB6 ZFHX2 LDB1 TRAPPC2L PSME1 PSIP1 ASPHD1 TMEM205 H2AC13 BANF1 EMD H3C7 GPR19 H3C6 SETD6 UFC1 WRAP73 LAGE3 MARCKS NPM3 PCBD2 ZBTB45 DDOST BIK MRPL17 MYL6 MED27 CKLF H2AX MANEA H3C10 USP28 TMEM14C PRRC1 RPS6KL1 MED22 CRYL1 PGBD1 RAB3D NOC2L ZFP28 ELOB SRSF7 BRD2 IGF2BP3 ALKBH6 NUDT2 RHBDD2 GPX7 MVP BAX LDAF1 DPAGT1 POLD1 FLYWCH2 GLTP HINT1 HYAL2 PHF2 MGST3 SSR4 NPEPL1 SNX6 NASP RCOR1 RABAC1 INO80B RPL19 NUDT1 KRTCAP2 VANGL2 H2AC21 ANO10 BMI1 SELENON LIN7B BTBD6 BAHD1 LIN54 CDK9 CCDC120 PAPOLG MSH6 FNBP1L RFC2 PIP4P1 H2BC11 TXNIP ECH1 CDK4 HINT2 ZNRF2 TMEM120A PRIMPOL RBMX MTHFD2 GTF3C5 TMEM126A NDUFB7 PHB2 SNAPIN INHA GDAP1L1 HYI SLC4A2 CIB2 TMEM176B PEX11B SLC67A2 POP5 DHPS HES5 NADK CHURC1 STARD6 HSD17B4 BOLA2 LMNB2 ACD SETMAR PRDX3 DPM3 SFT2D3 NSMCE1 CARS2 DGCR6 CPQ H2AZ1 TIMM50 ZNG1A SERGEF TXNRD2 ARFGAP3 DNASE2 ZC3HC1 TXNL4A SKAP2 CEP112 HAGHL ERCC1 TBC1D25 NUDT16L1 TMEM141 CGGBP1 NUBP1 PRMT1 HINT3 TPM4 RNASEH2C THOC6 MRPL27 SRSF3 POLR2J B4GALT3 KAT2A DDX47 IPPK SLC46A1 RRP15 PSME2 CHCHD4 CGRRF1 SNRPA NLN GPN2 REM2 DOCK6 TCEAL9 RBM4B BSDC1 ANKRD13A SORD WDSUB1 PAFAH1B3 RPS6KA1 XKR8 INTS10 ERH TIMM10B UXT MCM5 CIB1 STK11 MYG1 ZNF512B BEX4 YPEL1 SLC35G2 PYGO1 GPN1 LSM10 CENATAC MAP4K2 ITPKC RENBP FUBP1 TMEM185B ERMP1 BRD9 MICU1 BUD23 H2BC9 SCRN2 NENF NELFE MPHOSPH6 NEDD1 RELL1 STXBP2 H2BC15 BBX DCAF4 MRPS9 H2BC12 ALDH18A1 DENND3 RPS19BP1 BCL7C RUVBL2 STAMBP TOPORS MRPS28 HEXIM1 NIPSNAP3A GOLM1 PBX4 BAD JUN VPS37D CD63 BNIP1 PIAS4 CDK2 PIH1D1 PSMB1 EEF1E1 FSD1 PRKX ZNRD2 INTS7 MED11 FBXL6 ARPC3 TMEM160 PRDX4 BLVRA GTF2H4 RNASET2 ZFP41 MPND SERTAD1 GALK1 CMC1 TLK1 PHF13 MAN2C1 FBXO16 DPP3 MEN1 SLC27A2 FCHSD1 BLOC1S1 DOLPP1 LMF1 GPAA1 LYRM2 VGLL4 RFXAP WTIP MRPL58 CC2D1A RAB33B SYDE1 IRF1 GPRASP3 SHISA5 TAF9B ACTR1B H3C4 DUSP23 SLC29A3 FAHD2A SMARCB1 CASP6

Column: pone.0069721.s007.docx-0-Table_S2_520_genes_down-regulated_in_R-DCKO_vs_Cre_negative; pone.0069721.s007.docx-0-Table_S2_520_genes_down-regulated_in_R-DCKO_vs_Cre_negative_1
Caption: in expression were seen in the R-DCKO retinas: 520 genes were differentially down-regulated (Supplemental **Table S2**)  520 genes down-regulated in R-DCKO vs Cre negative. (DOCX)  Click here for additional data file
Genes (356): LDHA SEMA3F ARSG MYRIP GPSM1 TMEM108 TRIM36 CRX RRP1B SLC6A6 MYO10 DNAI4 GUCA1B VPS37C PSKH1 ABCA4 EPS8 LRRC8A PDE6B SCARA3 FEZF2 CAMKK1 COL26A1 ARL6 LLGL2 PRMT7 RGS16 TMOD1 IGSF9 SHISA2 PCDH15 LGMN PWWP2B SLC7A8 ARMC9 OPTN SNRK GAS7 CLN3 CST3 MYO7A BMP15 RHOBTB1 TMEM35A PLEKHA2 FANCE SPG7 ATXN1 GLB1L2 SLC19A1 CITED2 GNAT1 CFAP263 TNNT1 SAMD7 INSM1 LMBR1L PRKAB1 AKNA SNTB2 HSPB6 AHCYL1 COL20A1 CDHR1 STARD7 ATP1B2 DOC2B DHRS3 ELOVL4 BBS5 ARHGAP24 PLEKHF2 RAMP3 CNGA1 PMM1 CPM CHRNA6 CD276 SERINC4 TMEM86A BSG VASN RBP3 GLO1 HEATR5A PNPLA3 SLCO4A1 RIMS2 OSBP2 SLC24A4 NRL REEP6 SDC4 USP2 PFKFB2 CCDC126 SUSD3 SAMD11 PTPN21 VTN ANO2 STK35 KCNB1 DPYSL3 TSPAN7 GNB1 PPP3CC SLC38A6 ARID3B CHST3 ADRB2 PLAGL2 OSGEP ACSL1 CABP4 AIPL1 MPP4 SSU72 ADCY6 KLF9 HS3ST3B1 CCKBR PSD2 TAPT1 CACNA2D4 SLC1A7 LRIG1 USP6NL RORB ICMT RTBDN PRPH2 PANK4 POLG2 OTUD7B VLDLR SLC25A33 ABHD14A CLTRN FOS TNFSF12-TNFSF13 TDRD9 PPARGC1B SUPT16H GRTP1 MYO1G UBTD1 PCP4L1 FLCN PIK3R1 PDE6G STK36 DDIT4 RGS9BP KCNK1 SAXO6 MYBPHL PKM STAC2 SGTB FBXO36 EXT1 CASZ1 RDH12 PITPNM3 CDS1 NME5 TTC8 TMEM138 IER3 SNTA1 SLC6A1 NPHP4 PRICKLE1 TRAFD1 PIAS3 TMEM106C GUK1 LRRC1 HR GNAZ PCBP3 SNTG2 RABGEF1 STX3 GLDC CERS4 DUSP7 EBPL LRRC2 XRCC6 TAOK3 WDR31 CROCC GTF2F2 ANKRD33 PLEKHA6 RASL11A RTN4RL2 EXOC3L1 HCLS1 MAP4K3 UBXN11 KCNJ14 PEX5L BICDL1 ELFN1 TUBE1 SLC4A7 LRRC46 LNX2 PELI3 SDK1 AQP1 DRD4 CNKSR1 ZC3H3 CAMTA2 AGPAT5 STK17B PLCD3 CHST1 DDHD1 CNGB1 KANK1 DLG4 PCDHGA4 SLC17A7 SLC25A25 DHH LCN2 WHRN LBH SLC16A6 DYRK2 SYT1 DLC1 IMPG2 MNS1 RHPN1 PKD1 GLP2R NPTX2 GAS6 SPON2 RD3 RNF207 FRAT2 RHOT2 FAM110A PPARGC1A PLK1 FBXO27 GADD45A LPCAT2 CRB1 MREG GPC3 CPLX4 WNT9B MBNL1 GANC BIN1 MC1R RPGRIP1 CCDC86 SLC18A3 SLC25A35 SYNM CACNA1F DGKE SLC25A18 SLC38A3 PTP4A3 MAN2A2 AP2A2 SPRY3 PLA2G5 RPH3A PPEF2 GNB5 MAK MYLK RAPGEF5 DYNLRB2 KLHDC8B ADIPOR1 NRM GRINA TGM4 COL23A1 DCUN1D3 NRCAM PLCH2 ZDHHC7 ATG16L1 RP1L1 CHRNB1 GALNT10 SLC24A1 ALOX5AP HTRA1 EML3 ADAM32 PLEKHB1 PCBP4 NT5E ABCG4 CLDN23 COL5A1 HEMK1 TTLL3 B4GALT1 TTYH1 CAMK1D BBS7 RHO HMGN1 GRM8 PIGZ CDR2 PLEKHB2 IMPG1 PLXNA2 NEDD4L CCN4 YBX3 PDE6A HEG1 PPP1R3C WDR17 TOB2 TNFAIP3 PLEKHG3 ESRRB KCNV2 IMPDH1 HOOK3 FSCN2 GRK1 PDC ACADVL PLPP2 TIMM44 TDRD7 ROM1 RCVRN UNC119 JAM2 AKAP6 SCARF2 TULP1 IPMK PIP4K2C RHOT1 ADGRL4
